Paper: PMC13534742
Source: Rummagene, which extracts columns of genes from supplementary tables. Genes are given as human symbols even where the study used another organism, and not in the table's order.

Column: v1.xml-Table_1-Unnamed_0; v1.xml-Table_2-Gene_name
Genes (12): LHFPL6, LTBP2, DLC1, JAM2, HTRA1, ADGRA2, RBMS3, RUNX1T1, NID1, NDN, MSRB3, RHOJ
